Gene lists read by software from the paper's tables and supplementary files (Rummagene). Names were converted to human gene symbols, whatever the organism studied; row order is not kept.

Genes (64): TCEAL1, EGFR, APEX1, SIRT7, FOXO3, G3BP1, PKM, GLI1, BAD, BRAF, HSPA1A, EIF4G1, BAG5, CARM1, ZNF326, HSP90AA1, RPS10, GATA4, RNF187, BCL6, SMARCC1, NR0B2, PRMT5, FEN1, FOXP3, PDCD4, TAF15, INCENP, BRCA1, MRE11, EZH2, CDK4, FOXO1, DUSP14, PRMT6, GPS2, RCC1, RUVBL1, TSC2, SUPT5H, SOX2, HOXA9, EP300, TDP1, CNBP, MAP3K5, STAT1, KDM1A, MYC, TRAF6, TOP3B, YBX1, FUS, PTEN, RFX5, GAPDH, MDH1, RBM15, RAF1, RUNX1, MYCN, RPIA, E2F1, TNNI3
Column: bnab014.nxml--Substrate
Caption: they linked K302 methylation with the stabilization of ERα protein levels (Fig. 4A and **Table 3**)  Lysine and arginine methylation of steroid receptorsEnzymeSET7/9SMYD2G9aNDDOT1LPRMT1PRMT5PRMT6

Genes (7): DOT1L, SMYD2, PRMT1, PRMT6, PRMT5, NDP, SETD7
Column: bnab014.nxml--Unnamed_1
Caption: they linked K302 methylation with the stabilization of ERα protein levels (Fig. 4A and **Table 3**)  Lysine and arginine methylation of steroid receptorsEnzymeSET7/9SMYD2G9aNDDOT1LPRMT1PRMT5PRMT6

Paper: PMC8755998
